Paper: PMC10743672
Gene lists read by software from the paper's tables and supplementary files (Rummagene). Names were converted to human gene symbols, whatever the organism studied; row order is not kept.

Column: ijms-24-17542.nxml--Isoforms
Caption: series of studies that have shown the role of DUSPs in solid tumor progression (**Table 2**)  DUSPs’ clinical relevance in cancerDUSP1DUSP2DUSP3DUSP4DUSP5DUSP6DUSP7DUSP8DUSP9DUSP10DUSP12DUSP16DUSP18DUSP22DUSP26
Genes (16): DUSP1 DUSP10 DUSP11 DUSP12 DUSP14 DUSP16 DUSP2 DUSP26 DUSP3 DUSP4 DUSP5 DUSP7 DUSP8 DUSP9 IL4 IRF6

Column: ijms-24-17542.nxml--Isoform
Genes (15): DUSP1 DUSP10 DUSP12 DUSP16 DUSP18 DUSP2 DUSP22 DUSP26 DUSP3 DUSP4 DUSP5 DUSP6 DUSP7 DUSP8 DUSP9
